Paper: PMC13651199
Gene lists read by software from the paper's tables and supplementary files (Rummagene). Names were converted to human gene symbols, whatever the organism studied; row order is not kept.

Column: 13073_2026_1721_MOESM3_ESM.xlsx-Stim_vs_unstim_per_celltype-TF
Genes (743): ABL1 AEBP1 AHR AHRR AIP AIRE APEX1 AR ARID1A ARID1B ARID3A ARID3B ARID4A ARID4B ARID5B ARNT ARX ASCL1 ASCL2 ASXL1 ATF1 ATF2 ATF3 ATF4 ATF5 ATF6 ATF7 ATOH1 ATOH7 BACH1 BACH2 BARX1 BARX2 BATF BCL11A BCL11B BCL3 BCL6 BCLAF1 BCOR BHLHA15 BHLHE40 BHLHE41 BMAL1 BMAL2 BRCA1 BRD4 BTG2 CDX1 CDX2 CEBPA CEBPB CEBPD CEBPE CEBPG CEBPZ CHD4 CIITA CLOCK CREB1 CREB3 CREB3L1 CREB3L3 CREB5 CREBBP CREBZF CREM CRX CTBP1 CTBP2 CTCF CTCFL CTNNB1 CUX1 CXXC1 DAXX DBP DDIT3 DEAF1 DLX1 DLX2 DLX3 DLX4 DLX5 DMAP1 DMRT1 DMTF1 DNMT1 DNMT3A DNMT3B DOT1L E2F1 E2F2 E2F3 E2F4 E2F5 E2F6 E2F7 E4F1 EBF1 EBF3 EGR1 EGR2 EGR3 EGR4 EHF ELF1 ELF2 ELF3 ELF4 ELF5 ELK1 ELK3 ELK4 EMX2 EN1 ENO1 EOMES EP300 EPAS1 ERF ERG ESR1 ESR2 ESRRA ESRRB ESRRG ETS1 ETS2 ETV1 ETV2 ETV3 ETV4 ETV5 ETV6 ETV7 EWSR1 EZH2 FEV FEZF1 FEZF2 FGF2 FHL2 FLI1 FOS FOSB FOSL1 FOSL2 FOXA1 FOXA2 FOXC1 FOXC2 FOXD1 FOXD3 FOXE1 FOXF1 FOXF2 FOXG1 FOXH1 FOXI1 FOXJ1 FOXL2 FOXM1 FOXN1 FOXN4 FOXO1 FOXO3 FOXO4 FOXO6 FOXP1 FOXP2 FOXP3 FOXQ1 GABPA GATA1 GATA2 GATA3 GATA4 GATA5 GATA6 GBX2 GCM1 GFI1 GFI1B GLI1 GLI2 GLI3 GLIS3 GRHL2 GRHL3 GSC GTF2I GTF2IRD1 GTF3A HAND1 HAND2 HBP1 HCFC1 HDAC1 HDAC3 HDAC4 HDAC5 HDAC7 HDAC9 HDGF HES1 HES5 HES6 HESX1 HEY1 HEY2 HHEX HIC1 HIF1A HIF3A HINFP HIPK2 HIVEP1 HIVEP2 HIVEP3 HLF HLX HMGA1 HMGA2 HMGB2 HNF1A HNF1B HNF4A HNF4G HOPX HOXA1 HOXA10 HOXA11 HOXA13 HOXA4 HOXA5 HOXA7 HOXA9 HOXB1 HOXB13 HOXB2 HOXB3 HOXB4 HOXB5 HOXB6 HOXB7 HOXB9 HOXC13 HOXC6 HOXC8 HOXD1 HOXD10 HOXD13 HOXD3 HR HSF1 HSF2 HSF4 HTATIP2 ID1 ID2 ID3 ID4 IKZF1 IKZF2 IKZF3 IKZF4 ING4 INSM1 IRF1 IRF2 IRF3 IRF4 IRF5 IRF6 IRF7 IRF8 IRF9 IRX1 ISL1 JARID2 JDP2 JUN JUNB JUND KAT2B KAT5 KAT6A KAT6B KAT7 KCNIP3 KDM2A KDM5A KDM5B KDM5C KDM5D KLF1 KLF10 KLF11 KLF12 KLF13 KLF15 KLF17 KLF2 KLF3 KLF4 KLF5 KLF6 KLF7 KLF8 KLF9 KMT2A KMT2B LEF1 LHX1 LHX2 LHX3 LHX4 LHX8 LITAF LMO2 LMO4 LMX1A LMX1B LRRFIP1 LYL1 MAF MAFA MAFB MAFG MAFK MAML1 MAX MAZ MBD1 MBD2 MECOM MECP2 MED1 MEF2A MEF2B MEF2C MEF2D MEIS1 MEIS2 MEOX1 MEOX2 MESP2 MITF MKX MLX MLXIP MLXIPL MNT MNX1 MSC MSX1 MSX2 MTA1 MTA2 MTA3 MTF1 MTF2 MXD1 MXI1 MYB MYBL1 MYBL2 MYC MYCN MYF5 MYF6 MYOCD MYOD1 MYOG MYRF MYT1 MZF1 NAB2 NANOG NCOA1 NCOA2 NCOA3 NCOR1 NCOR2 NEUROD1 NEUROD2 NEUROD6 NEUROG1 NEUROG2 NFAT5 NFATC1 NFATC2 NFATC3 NFATC4 NFE2 NFE2L1 NFE2L2 NFE2L3 NFIA NFIB NFIC NFIL3 NFIX NFKB1 NFKB2 NFKBIB NFKBIZ NFX1 NFYA NFYB NFYC NHLH1 NHLH2 NKRF NKX2-1 NKX2-2 NKX2-5 NKX3-1 NKX3-2 NKX6-1 NKX6-2 NKX6-3 NONO NOTCH1 NOTO NPAS2 NPM1 NR0B1 NR0B2 NR1D1 NR1D2 NR1H2 NR1H3 NR1H4 NR1I2 NR1I3 NR2C1 NR2C2 NR2E1 NR2E3 NR2F1 NR2F2 NR2F6 NR3C1 NR3C2 NR4A1 NR4A2 NR4A3 NR5A1 NR5A2 NR6A1 NRF1 NRG1 NRL NSD2 NUPR1 OLIG1 OLIG2 ONECUT1 OTX2 OVOL1 PARK7 PATZ1 PAWR PAX2 PAX3 PAX4 PAX5 PAX6 PAX7 PAX8 PAX9 PBRM1 PBX1 PBX2 PDX1 PEG3 PGR PHF20 PHF5A PHOX2A PHOX2B PIAS1 PIN1 PITX1 PITX2 PITX3 PKNOX1 PLAG1 PLAGL1 PLAGL2 PML POU1F1 POU2AF1 POU2F1 POU2F2 POU2F3 POU3F1 POU3F2 POU4F1 POU4F2 POU5F1 PPARA PPARD PPARG PPARGC1A PPARGC1B PRDM1 PRDM2 PRDM4 PREB PROP1 PROX1 PRRX1 PTF1A PURA RARA RARB RARG RB1 RBPJ RCOR2 REL RELA RELB REST RFX1 RFX2 RFX3 RFX5 RFXANK RFXAP RLF RORA RORB RORC RREB1 RUNX1 RUNX2 RUNX3 RXRA RXRB RXRG SALL1 SALL2 SALL3 SALL4 SATB1 SATB2 SCX SETBP1 SF1 SFPQ SIM2 SIN3A SIRT1 SIX1 SIX4 SKIL SMAD1 SMAD2 SMAD3 SMAD4 SMAD5 SMAD6 SMAD7 SMAD9 SMARCA1 SMARCA4 SMARCA5 SMARCB1 SMARCC1 SNAI1 SNAI2 SON SOX10 SOX11 SOX17 SOX2 SOX3 SOX4 SOX5 SOX6 SOX7 SOX9 SP1 SP2 SP3 SP4 SP6 SP7 SPDEF SPI1 SPIB SPIC SREBF1 SREBF2 SRF SRSF2 SRY SSRP1 STAT1 STAT2 STAT3 STAT4 STAT5A STAT5B STAT6 STOX1 SUPT20H TADA2A TAF1 TAL1 TBP TBPL1 TBPL2 TBR1 TBX1 TBX10 TBX15 TBX18 TBX2 TBX20 TBX21 TBX3 TBX5 TBX6 TBXT TCF12 TCF15 TCF20 TCF21 TCF3 TCF4 TCF7 TCF7L2 TEAD1 TEAD2 TEAD4 TEF TET1 TFAM TFAP2A TFAP2B TFAP2C TFAP2D TFAP4 TFCP2 TFDP1 TFDP2 TFDP3 TFE3 TFEB TGFB1I1 TGIF1 THAP11 THRA THRB TLX1 TLX2 TLX3 TOX TOX3 TP53 TP63 TP73 TRERF1 TRIM28 TRPS1 TSC22D1 TSHZ3 TTF1 TWIST1 TWIST2 UBTF USF1 USF2 UTF1 VDR VENTX VEZF1 VHL VSX1 VSX2 WT1 WWTR1 XBP1 YAP1 YBX1 YBX3 YY1 ZBED1 ZBTB14 ZBTB16 ZBTB17 ZBTB18 ZBTB32 ZBTB33 ZBTB38 ZBTB4 ZBTB7A ZBTB7B ZEB1 ZEB2 ZFHX3 ZFP42 ZFP64 ZFPM1 ZFPM2 ZFX ZGLP1 ZGPAT ZHX2 ZIC1 ZIC2 ZKSCAN7 ZMYND8 ZNF143 ZNF148 ZNF202 ZNF217 ZNF219 ZNF236 ZNF24 ZNF263 ZNF300 ZNF331 ZNF335 ZNF350 ZNF354C ZNF362 ZNF382 ZNF384 ZNF395 ZNF410 ZNF423 ZNF436 ZNF699 ZNF76 ZNF804A ZNF91 ZXDC

Column: 13073_2026_1721_MOESM3_ESM.xlsx-Baseline_celltype_vs_others-TF
Genes (765): ABL1 AEBP1 AHR AHRR AIP AIRE APEX1 AR ARID1A ARID1B ARID3A ARID3B ARID4A ARID4B ARID5B ARNT ARX ASCL1 ASCL2 ASXL1 ATF1 ATF2 ATF3 ATF4 ATF5 ATF6 ATF7 ATOH1 ATOH7 BACH1 BACH2 BARX1 BARX2 BATF BCL11A BCL11B BCL3 BCL6 BCLAF1 BCOR BHLHA15 BHLHE40 BHLHE41 BMAL1 BMAL2 BRCA1 BRD4 BTG2 CDX1 CDX2 CEBPA CEBPB CEBPD CEBPE CEBPG CEBPZ CHD4 CIITA CLOCK CREB1 CREB3 CREB3L1 CREB3L3 CREB5 CREBBP CREBZF CREM CRX CTBP1 CTBP2 CTCF CTCFL CTNNB1 CUX1 CXXC1 DACH1 DAXX DBP DDIT3 DEAF1 DLX1 DLX2 DLX3 DLX4 DLX5 DMAP1 DMRT1 DMTF1 DNMT1 DNMT3A DNMT3B DOT1L E2F1 E2F2 E2F3 E2F4 E2F5 E2F6 E2F7 E4F1 EBF1 EBF3 EGR1 EGR2 EGR3 EGR4 EHF ELF1 ELF2 ELF3 ELF4 ELF5 ELK1 ELK3 ELK4 EMX2 EN1 ENO1 EOMES EP300 EPAS1 ERF ERG ESR1 ESR2 ESRRA ESRRB ESRRG ETS1 ETS2 ETV1 ETV2 ETV3 ETV4 ETV5 ETV6 ETV7 EWSR1 EZH2 FEV FEZF1 FEZF2 FGF2 FHL2 FIGLA FLI1 FOS FOSB FOSL1 FOSL2 FOXA1 FOXA2 FOXA3 FOXC1 FOXC2 FOXD1 FOXD3 FOXE1 FOXF1 FOXF2 FOXG1 FOXH1 FOXI1 FOXJ1 FOXL2 FOXM1 FOXN1 FOXN4 FOXO1 FOXO3 FOXO4 FOXO6 FOXP1 FOXP2 FOXP3 FOXQ1 GABPA GATA1 GATA2 GATA3 GATA4 GATA5 GATA6 GBX2 GCM1 GFI1 GFI1B GLI1 GLI2 GLI3 GLIS3 GRHL2 GRHL3 GSC GTF2I GTF2IRD1 GTF3A HAND1 HAND2 HBP1 HCFC1 HDAC1 HDAC3 HDAC4 HDAC5 HDAC7 HDAC9 HDGF HES1 HES5 HES6 HESX1 HEY1 HEY2 HEYL HHEX HIC1 HIF1A HIF3A HINFP HIPK2 HIVEP1 HIVEP2 HIVEP3 HLF HLX HMGA1 HMGA2 HMGB2 HNF1A HNF1B HNF4A HNF4G HOPX HOXA1 HOXA10 HOXA11 HOXA13 HOXA2 HOXA4 HOXA5 HOXA7 HOXA9 HOXB1 HOXB13 HOXB2 HOXB4 HOXB5 HOXB6 HOXB7 HOXB9 HOXC13 HOXC6 HOXC8 HOXD1 HOXD10 HOXD13 HOXD3 HOXD4 HOXD8 HR HSF1 HSF2 HSF4 HTATIP2 ID1 ID2 ID3 ID4 IKZF1 IKZF2 IKZF3 IKZF4 ING4 INSM1 IRF1 IRF2 IRF2BPL IRF3 IRF4 IRF5 IRF6 IRF7 IRF8 IRF9 IRX1 IRX4 ISL1 JARID2 JDP2 JUN JUNB JUND KAT2B KAT5 KAT6A KAT6B KAT7 KCNIP3 KDM2A KDM5A KDM5B KDM5C KDM5D KLF1 KLF10 KLF11 KLF12 KLF13 KLF15 KLF17 KLF2 KLF3 KLF4 KLF5 KLF6 KLF7 KLF8 KLF9 KMT2A KMT2B LEF1 LHX1 LHX2 LHX3 LHX4 LHX8 LITAF LMO2 LMO4 LMX1A LMX1B LRRFIP1 LYL1 MAF MAFA MAFB MAFG MAFK MAML1 MAX MAZ MBD1 MBD2 MECOM MECP2 MED1 MEF2A MEF2B MEF2C MEF2D MEIS1 MEIS2 MEOX1 MEOX2 MESP2 MITF MIXL1 MKX MLX MLXIP MLXIPL MNT MNX1 MSC MSX1 MSX2 MTA1 MTA2 MTA3 MTF1 MTF2 MXD1 MXI1 MYB MYBL1 MYBL2 MYC MYCN MYF5 MYF6 MYOCD MYOD1 MYOG MYRF MYT1 MZF1 NAB2 NACC1 NANOG NCOA1 NCOA2 NCOA3 NCOA6 NCOR1 NCOR2 NEUROD1 NEUROD2 NEUROD6 NEUROG1 NEUROG2 NEUROG3 NFAT5 NFATC1 NFATC2 NFATC3 NFATC4 NFE2 NFE2L1 NFE2L2 NFE2L3 NFIA NFIB NFIC NFIL3 NFIX NFKB1 NFKB2 NFKBIB NFKBIZ NFX1 NFYA NFYB NFYC NHLH1 NHLH2 NKRF NKX2-1 NKX2-2 NKX2-5 NKX3-1 NKX3-2 NKX6-1 NKX6-2 NKX6-3 NONO NOTCH1 NOTO NPAS2 NPM1 NR0B1 NR0B2 NR1D1 NR1D2 NR1H2 NR1H3 NR1H4 NR1I2 NR1I3 NR2C1 NR2C2 NR2E1 NR2E3 NR2F1 NR2F2 NR2F6 NR3C1 NR3C2 NR4A1 NR4A2 NR4A3 NR5A1 NR5A2 NR6A1 NRF1 NRG1 NRL NSD2 NUPR1 OLIG1 OLIG2 ONECUT1 OTX2 OVOL1 PA2G4 PARK7 PATZ1 PAWR PAX1 PAX2 PAX3 PAX4 PAX5 PAX6 PAX7 PAX8 PAX9 PBRM1 PBX1 PBX2 PDX1 PEG3 PGR PHF20 PHF5A PHOX2A PHOX2B PIAS1 PIN1 PITX1 PITX2 PITX3 PKNOX1 PLAG1 PLAGL1 PLAGL2 PML POU1F1 POU2AF1 POU2F1 POU2F2 POU2F3 POU3F1 POU3F2 POU3F4 POU4F1 POU4F2 POU4F3 POU5F1 PPARA PPARD PPARG PPARGC1A PPARGC1B PRDM1 PRDM16 PRDM2 PRDM4 PREB PROP1 PROX1 PRRX1 PTF1A PURA RARA RARB RARG RB1 RBPJ RCOR2 REL RELA RELB REST RFX1 RFX2 RFX3 RFX5 RFXANK RFXAP RLF RORA RORB RORC RREB1 RUNX1 RUNX2 RUNX3 RXRA RXRB RXRG SALL1 SALL2 SALL3 SALL4 SATB1 SATB2 SCX SETBP1 SF1 SFPQ SHOX2 SIM2 SIN3A SIRT1 SIX1 SIX3 SIX4 SKIL SMAD1 SMAD2 SMAD3 SMAD4 SMAD5 SMAD6 SMAD7 SMAD9 SMARCA1 SMARCA4 SMARCA5 SMARCB1 SMARCC1 SNAI1 SNAI2 SON SOX10 SOX11 SOX17 SOX18 SOX2 SOX3 SOX4 SOX5 SOX6 SOX7 SOX9 SP1 SP2 SP3 SP4 SP6 SP7 SPDEF SPI1 SPIB SPIC SREBF1 SREBF2 SRF SRSF2 SRY SSRP1 STAT1 STAT2 STAT3 STAT4 STAT5A STAT5B STAT6 STOX1 SUPT20H TADA2A TAF1 TAL1 TBP TBPL1 TBPL2 TBR1 TBX1 TBX10 TBX15 TBX18 TBX2 TBX20 TBX21 TBX3 TBX5 TBX6 TBXT TCF12 TCF15 TCF20 TCF21 TCF3 TCF4 TCF7 TCF7L1 TCF7L2 TEAD1 TEAD2 TEAD4 TEF TET1 TFAM TFAP2A TFAP2B TFAP2C TFAP2D TFAP4 TFCP2 TFDP1 TFDP2 TFDP3 TFE3 TFEB TGFB1I1 TGIF1 THAP11 THRA THRB TLX1 TLX2 TLX3 TOX TOX3 TP53 TP63 TP73 TRERF1 TRIM28 TRPS1 TSC22D1 TSHZ3 TTF1 TWIST1 TWIST2 UBTF USF1 USF2 UTF1 VDR VENTX VEZF1 VHL VSX1 VSX2 WT1 WWTR1 XBP1 YAP1 YBX1 YBX3 YY1 ZBED1 ZBTB14 ZBTB16 ZBTB17 ZBTB18 ZBTB32 ZBTB33 ZBTB38 ZBTB4 ZBTB7A ZBTB7B ZEB1 ZEB2 ZFHX3 ZFP42 ZFP64 ZFPM1 ZFPM2 ZFX ZGLP1 ZGPAT ZHX2 ZIC1 ZIC2 ZKSCAN7 ZMYND8 ZNF143 ZNF148 ZNF160 ZNF202 ZNF217 ZNF219 ZNF236 ZNF24 ZNF263 ZNF300 ZNF331 ZNF335 ZNF350 ZNF354C ZNF362 ZNF382 ZNF384 ZNF395 ZNF410 ZNF423 ZNF436 ZNF699 ZNF76 ZNF804A ZNF91 ZXDC
